Paper: PMC11510078
Gene lists read by software from the paper's tables and supplementary files (Rummagene). Names were converted to human gene symbols, whatever the organism studied; row order is not kept.

Column: pharmaceuticals-17-01376.nxml-Table_5-Disease
Genes (8): CA2, CYP17A1, CYP19A1, ESR2, JAK2, JAK3, PPARA, PRSS1
